Gene lists read by software from the paper's tables and supplementary files (Rummagene). Names were converted to human gene symbols, whatever the organism studied; row order is not kept.

Genes (11): DKC1 ZCCHC8 TINF2 SFTPA2 TERT NAF1 PARN RTEL1 ABCA3 SFTPC SFTPA1
Column: v1.xml-Table_1-Gene

Paper: PMC7272214
